Paper: PMC10301529
Source: Rummagene, which extracts columns of genes from supplementary tables. Genes are given as human symbols even where the study used another organism, and not in the table's order.

Column: jpm-13-00956.pdf-2-Gene
Genes (5): IL12A, TBP, IL10, AIF1, IL18
